Paper: PMC5742907
Source: Rummagene, which extracts columns of genes from supplementary tables. Genes are given as human symbols even where the study used another organism, and not in the table's order.

Column: BMRI2017-1734151.nxml--Endocytosis_receptors
Caption: **Table 5**  PPIs established between the nonstructural proteins of ZIKV and proteins of the host pathways leading to an antiviral state. Only proteins establishing PPIs with scores ≥ 0.2 are presented (OralInt prediction)IFN receptorJAK1TYK2Toll-like receptorIRAK1IRAK2IRAK4IKBKG (NEMO)MYD88NFKBTLR7TLR8TLR9TBK1RIG-like receptorIKBKE (IKKε)TRIM25STAT1STAT2DDX58 (RIG-I)PKR-RNA and stress sensors (apoptosis modulation)CASP10FADDRIPK1 (RIP1)TRADDMitochondria antiviral immunityIFNB1 (IFNβ)Toll/mitochondria antiviral immunityIFIH1 (MDA5)RIG/mitochondria antiviral immunityMAVSToll/RIG/mitochondria antiviral immunityIKBKB (IKKβ)IRF7
Genes (21): CCR5, ERBB4, TGFBR1, PDGFRA, CLDN1, IL2RG, FGFR2, CD209, LDLR, TFRC, STIM1, ADRB3, OCLN, CXCR4, FGFR4, TGFBR3, FGFR3, CAV3, MET, CLEC4M, ADRB1

Column: BMRI2017-1734151.nxml--Pathway
Genes (18): MYD88, MAVS, STAT2, TLR8, STAT1, TRIM25, IRAK4, TRADD, TLR9, FADD, JAK1, IRAK1, IRAK2, TLR7, TBK1, CASP10, TYK2, IRF7
